Source: Rummagene, which extracts columns of genes from supplementary tables. Genes are given as human symbols even where the study used another organism, and not in the table's order.

Genes (40): ADAMTS12, APOA2, BDKRB2, C4A, CAMK1D, CCL11, CCL18, CXCL9, CXCR6, DAB2IP, EGFR, FOS, FPR3, GHSR, GPRC5B, HDAC4, IL15, IL1RN, IL9, ITGB2, JAM3, KDM6B, LILRB4, MS4A2, ODAM, PLCG2, POLB, PPBP, PRCP, PSTPIP1, REG3G, RELA, RIPK2, S1PR3, SMPDL3B, SPATA2, TLR1, TUSC2, XCR1, ZFP36
Column: main.nxml--Gene_Symbol; mmc1.docx-0-Gene_Symbol
Caption: 40 inflammatory genes showed significant correlation with CLR-transformed relative abundance of 31 bacterial species (**Table 1**)  Bacterial taxa and human gene correlationsADAMTS12TUSC2IL15ODAMCXCL9JAM3IL1RNCCL11ITGB2RIPK2FPR3MS4A2SMPDL3BAPOA2BDKRB2POLBPPBPCAMK1DDAB2IPKDM6BLILRB4PLCG2PRCPRELASPATA2S1PR3TLR1GPRC5BFOSHDAC4PSTPIP1IL9CCL18C4ACXCR6ZFP36REG3GEGFRGHSRXCR1

Genes (8): BDKRB2, CXCL9, GHSR, IL15, IL9, SMPDL3B, TUSC2, ZFP36
Column: mmc1.docx-1-Gene_Symbol
Caption: Multimedia component 1

Paper: PMC10694185
